Paper: PMC8100429
Gene lists read by software from the paper's tables and supplementary files (Rummagene). Names were converted to human gene symbols, whatever the organism studied; row order is not kept.

Column: jgc-18-4-271.nxml--Gene
Caption: used to assess the relative mRNA expression level. The primer sequences are shown in **Table 1**  The primer sequence used in the experimentCXCL10MMP9PPARγIL-1βTNF-αHK2GLUT1DR5GAPDH
Genes (6): CXCL10, GAPDH, HK2, MMP9, SLC2A1, TNFRSF10B
